Paper: PMC6722193
Source: Rummagene, which extracts columns of genes from supplementary tables. Genes are given as human symbols even where the study used another organism, and not in the table's order.

Column: fimmu-10-02042.nxml--Gene
Caption: multiple comparisons of treatment means and tested by the independent sample t-test (qRT-PCR from **Table 2**)  Comparisons between RNA-seq and qRT-PCR resultsGene symbolIL1βIL6TNFαCCL20CXCL2CXCL3CXCL5CXCL8CXCL14GPR41
Genes (13): IL6, SLC9A2, CXCL14, SLC9A1, CXCL8, GAPDH, FFAR3, CXCL2, CXCL5, CCL20, SLC9A3, CXCL3, TJP1

Column: fimmu-10-02042.nxml--Unnamed_0
Genes (8): CXCL14, IL6, CXCL2, CXCL3, CXCL8, CXCL5, CCL20, FFAR3
